Paper: PMC7255067
Gene lists read by software from the paper's tables and supplementary files (Rummagene). Names were converted to human gene symbols, whatever the organism studied; row order is not kept.

Column: Table_1.XLSX-MS_MS_identification_details-Table_S1_Proteomic_analysis_by_high-resolution_MS_MS_of_MC2494-treated_versus_untreated_U937_human_myeloid_leukaemia_cell_line
Caption: Click here for additional data file
Genes (497): AARS1, ABAT, ABCE1, ABHD10, ABHD11, ACAA2, ACAD9, ACADM, ACADSB, ACADVL, ACAT1, ACAT2, ACBD3, ACO1, ACO2, ACOT13, ACOT2, ACOT7, ACSL1, ACSL3, ACSL4, ADH5, ADPRS, ADSS2, AFG3L2, AGK, AGPS, AIFM1, AK2, AK3, AKAP1, AKAP8, AKT1, ALDH18A1, ALDH1B1, ALDH4A1, ALDH5A1, ALDH6A1, ALDH7A1, ANXA1, ANXA6, APEX1, ARGLU1, ARL2, ARMCX3, ASS1, ATAD3A, ATP5F1A, ATP5F1B, ATP5F1C, ATP5F1D, ATP5F1E, ATP5IF1, ATP5ME, ATP5MF, ATP5MG, ATP5PB, ATP5PD, ATP5PF, ATP5PO, ATXN3, BAX, BCAP31, BCAT1, BCAT2, BCL2L2, BDH1, BID, BNIP1, BRI3BP, BSG, C1QBP, CANX, CAPN1, CAPN2, CAT, CCAR2, CCNB1, CDK1, CERT1, CHCHD3, CHCHD4, CIAPIN1, CISD1, CISD2, CLIC1, CLIC4, CLPB, CLPP, CLPX, CNP, COA3, COA6, COA7, COQ9, COX4I1, COX5A, COX5B, COX6B1, COX6C, COXFA4, CPNE3, CPOX, CPT1A, CPT2, CS, CWC15, CYB5A, CYB5R1, CYB5R3, CYC1, CYCS, DAP3, DCK, DCPS, DCTPP1, DDAH2, DDX1, DDX21, DDX3X, DDX6, DECR1, DHFR, DHODH, DHRS4, DHTKD1, DHX30, DHX36, DIABLO, DIMT1, DLAT, DLD, DLST, DNAJA1, DNAJA3, DNAJC11, DNAJC5, DNM1L, DTYMK, DUT, DYNLL1, ECH1, ECHS1, ECI1, ECI2, ELAC2, EMC8, ETFA, ETFB, ETHE1, EXD2, FAHD1, FAM162A, FASTKD4, FDXR, FEN1, FH, FIS1, FKBP4, FKBP8, FUNDC2, GARS1, GBF1, GCDH, GCSH, GFM1, GHITM, GLOD4, GLRX5, GLS, GLUD1, GOLPH3, GOT2, GPD2, GPX4, GRPEL1, GRSF1, GSK3A, GSK3B, GSR, GSTK1, GSTP1, GSTZ1, GTF3C4, HADH, HADHA, HADHB, HAGH, HARS1, HARS2, HCCS, HCLS1, HEATR1, HEBP2, HIBADH, HINT2, HIP1R, HK1, HK2, HMGCL, HMGN5, HSD17B10, HSDL1, HSP90AB1, HSPA1A, HSPA5, HSPA9, HSPD1, HSPE1, HTRA2, IARS2, IDE, IDH1, IDH2, IDH3A, IDH3B, IDH3G, IFIT3, ILF3, IMMT, IVD, KARS1, KGD4, KIFBP, KYNU, L2HGDH, LACTB, LACTB2, LETM1, LGALS3, LIG1, LIG3, LOC102724023, LONP1, LRPPRC, LRRC59, LYN, LYRM7, MAIP1, MAP2K1, MAP2K2, MAPK1, MAPK14, MAPK3, MAPT, MAVS, MBOAT7, MCCC1, MCCC2, MCU, MDH2, ME1, ME2, MGST1, MMAB, MPG, MPST, MRPL1, MRPL10, MRPL11, MRPL12, MRPL15, MRPL17, MRPL19, MRPL22, MRPL3, MRPL37, MRPL39, MRPL44, MRPL45, MRPL46, MRPL47, MRPL49, MRPL50, MRPL53, MRPL58, MRPL9, MRPS15, MRPS16, MRPS17, MRPS18B, MRPS22, MRPS23, MRPS25, MRPS26, MRPS27, MRPS30, MRPS34, MRPS5, MRPS7, MRPS9, MRRF, MT-CO2, MTCH1, MTCH2, MTHFD1, MTHFD1L, MTHFD2, MTHFS, MTX2, MYCBP, MYG1, NADK2, NAPG, NAXE, NCBP1, NDUFA10, NDUFA13, NDUFA2, NDUFA5, NDUFA8, NDUFAB1, NDUFAF2, NDUFB10, NDUFB11, NDUFB5, NDUFB6, NDUFB9, NDUFC2, NDUFS1, NDUFS2, NDUFS3, NDUFS5, NDUFS6, NDUFS8, NDUFV1, NDUFV2, NFU1, NGDN, NIF3L1, NIPSNAP1, NIPSNAP2, NLN, NME1, NME2, NMT1, NNT, NOC3L, NOL3, NOL6, NRDC, NRGN, NSUN2, NUDT1, OAS1, OAT, OGDH, OGT, OPA1, OXA1L, OXCT1, P4HA1, PABPC5, PARK7, PARP1, PARP9, PC, PCK2, PDE12, PDHA1, PDHB, PFDN2, PFDN4, PGAM5, PHB1, PHB2, PIN1, PIN4, PITRM1, PKM, PLA2G4A, PMPCA, PMPCB, PNKD, PNKP, PNPT1, POLDIP2, POLR1G, POR, PPA2, PPIF, PPL, PPP1CC, PPP2CA, PPP2R1A, PPP3CA, PPP3R1, PPP6C, PRDX3, PRDX5, PTCD3, PTGES2, PTPN11, PTRH2, PUS1, PYCARD, PYCR1, PYCR2, RACK1, RANBP2, RAP1GDS1, RHOT2, RIDA, RMDN3, RMND1, RPS27A, RPS3, RPS6KB1, SAMM50, SARS2, SCCPDH, SCO1, SCP2, SDHA, SDHB, SDHC, SFN, SFXN1, SH3GLB1, SHC1, SHMT2, SLC25A1, SLC25A10, SLC25A11, SLC25A12, SLC25A13, SLC25A20, SLC25A24, SLC25A3, SLC25A5, SLC25A6, SLIRP, SOD1, SORD, SQOR, SQSTM1, SRI, SSBP1, STAT3, STING1, STOM, STOML2, SUCLA2, SUCLG1, SUCLG2, TACO1, TFAM, THOP1, TIGAR, TIMM10, TIMM13, TIMM23B, TIMM44, TIMM50, TIMM8A, TIMM8B, TIMM9, TMEM11, TOMM22, TOMM34, TOMM40, TOMM5, TOMM7, TOMM70, TRAP1, TRMT10C, TRMT5, TRNT1, TSFM, TSPO, TST, TUFM, TXNRD1, TYMS, UBA1, UBA52, UCHL5, UQCRB, UQCRC1, UQCRC2, UQCRH, UQCRQ, USP15, VAT1, VDAC1, VDAC2, VDAC3, VPS35, XPC, YARS2, YKT6, YWHAB, YWHAE, YWHAG, YWHAH, YWHAQ, YWHAZ
